Source: Rummagene, which extracts columns of genes from supplementary tables. Genes are given as human symbols even where the study used another organism, and not in the table's order.

Genes (8): ARHGEF12, CILP, COX4I2, DMTN, MSRA, PEX14, SOX5, SUGCT
Column: 41467_2020_18255_MOESM5_ESM.xlsx-SupplementaryData3_EWASMotorPro-Unnamed_3
Caption: with p < 1.0 × 10−6 with detailed summary statistics reported in Supplementary Data **3**  Supplementary Data 3

Genes (26): BTBD10, CD320, CHID1, COPS9, CTNS, DDX39A, DNAJB8, DTNB, DVL2, FASN, GPR155, HDAC4, HTT, KDM2B, LIMK2, LMF1, MCM10, MIDEAS, MLH1, NEURL4, PDE3B, RASA3, RFLNA, SELENOW, STBD1, ZNRF4
Column: 41467_2020_Article_18255.nxml--Gene
Caption: 10−7 to adequately control for false-positive rate in the DNAm array studies20. We found **3**  Meta-analysis EWAS of HDGEC status in human bloodHTTDVL2DNAJB8GPR155RASA3MCM10CHID1FASNKDM2BMLH1LMF1LIMK2FAM101AC14orf43CTNSZNRF4MYEOV2DDX39BTBD10POLR2J4HDAC4CD320DTNBNEURL4SEPW1PDE3BSTBD1CLLU1OS

Paper: PMC7484780
